Paper: PMC8606562
Source: Rummagene, which extracts columns of genes from supplementary tables. Genes are given as human symbols even where the study used another organism, and not in the table's order.

Column: Table1.DOCX-0-Gene_Name
Caption: Click here for additional data file
Genes (22): PDE10A PDE12 PDE1A PDE1B PDE1C PDE2A PDE3A PDE3B PDE4A PDE4B PDE4C PDE4D PDE4DIP PDE5A PDE6A PDE6B PDE6D PDE6G PDE6H PDE7A PDE7B PDE9A

Column: Table2.DOCX-0-Gene_symbol
Caption: Click here for additional data file
Genes (10): PDE12 PDE1A PDE2A PDE3A PDE4A PDE4D PDE5A PDE6A PDE7A PDE9A
